Paper: PMC4374792
Source: Rummagene, which extracts columns of genes from supplementary tables. Genes are given as human symbols even where the study used another organism, and not in the table's order.

Column: pone.0120895.s003.xls-Map-Unnamed_4
Caption: the same graphs. The full antibody array data is provided in the supporting information (**S1 Dataset**)  Serum-free media from HSC-3 cells, Mfs and co-cultures were collected at day 2 and analyzed for cytokines with RayBio Human Cytokine Antibody Array G5.The table shows the raw data of signal intensity from the antibody array.(XLS)  Click here for additional data file
Genes (5): CSF1 FGF4 IGF1 IL4 PIGF

Column: pone.0120895.s003.xls-Map-Unnamed_7
Genes (5): CXCL5 FGF9 IL7 TIMP1 TNFSF14

Column: pone.0120895.s003.xls-Map-Unnamed_12
Genes (6): CCL1 CCL17 CXCL13 HGF IL15 NTF3

Column: pone.0120895.s003.xls-Aligning_data-RayBio_Human_Cytokine_Antibody_Array_G5; pone.0120895.s003.xls-Sorting_1-Unnamed_0; pone.0120895.s003.xls-Averages_1-Unnamed_0; pone.0120895.s003.xls-Average-w-bkg-Unnamed_0; pone.0120895.s003.xls-Average-Back-Unnamed_0; and 6 more
Genes (44): BDNF CCL1 CCL13 CCL17 CCL2 CCL5 CCL7 CCL8 CSF1 CSF3 CXCL10 CXCL13 CXCL5 CXCL9 EGF FGF4 FGF6 FGF7 FGF9 GDNF HGF IGF1 IGFBP1 IGFBP3 IGFBP4 IL10 IL13 IL15 IL2 IL3 IL4 IL5 IL6 IL7 KITLG LIF MIF NTF3 NTF4 PIGF TIMP1 TNF TNFSF14 VEGFA

Column: pone.0120895.s003.xls-Chart_1-Unnamed_6; pone.0120895.s003.xls-Chart_2-Unnamed_6
Genes (14): CCL1 CCL2 CSF1 CXCL13 EGF FGF6 GDNF IGFBP4 IL13 IL2 IL4 KITLG NTF4 TNFSF14

Column: pone.0120895.s003.xls-Chart_1-Unnamed_12; pone.0120895.s003.xls-Chart_2-Unnamed_12
Genes (15): CCL13 CCL5 CCL8 CXCL10 CXCL5 FGF7 HGF IGF1 IL10 IL15 IL5 IL6 PIGF TIMP1 TNF
